Paper: PMC13793645
Gene lists read by software from the paper's tables and supplementary files (Rummagene). Names were converted to human gene symbols, whatever the organism studied; row order is not kept.

Column: v1.xml-Table_1-Code
Genes (8): RPS5 PSMD1 SDCBP CRYBG1 DENND2B MMP11 CD82 ST7
